Paper: PMC6090939
Source: Rummagene, which extracts columns of genes from supplementary tables. Genes are given as human symbols even where the study used another organism, and not in the table's order.

Column: 12915_2018_546_MOESM2_ESM.xlsx-S9-S9_DEGs_in_cross-species_comparison_that_show_an_overlap_with_DAA
Caption: an age of 3.4 ± 0.5 and 0.9 ± 0.1 years, respectively (Additional file **2**)  Table S1. Age at death for NMRs and GPs. Table S2. Number of analyzed biological replicates per group. Table S3. Reason for exclusion of samples from further analysis. Table S4. Number of uniquely aligned RNA-seq reads. Table S5. Mean pairwise Pearson correlation coefficients between biological replicates in (A) naked mole-rat and (B) guinea pig. Table S22. Proportion of mitochondrial transcriptonal output. Table S25. Enrichment of age-related genes (Digital Ageing Atlas) in status-related DEGs. Only tissues having at least 50 DEGs were tested for enrichment. Table S27. Fisher’s exact test for overlap between DAA and upper quintile of status-related expression differences. Table S10, S12, S15–17, S19–21, S28, S29. Functional gene set enrichments analyses—see Overview tab for detailed description. Table S7–9, S11, S13, S14, S18, S23, S24, S26. Differentially expressed genes—see Overview tab for detailed description. (XLSX 313 kb)
Genes (1044): BMX B2M SPRY2 PDGFRL ANXA2 GCM2 EXOC7 EML1 DDR1 MAP1A HMGCS1 APLN TXNIP MLC1 UBIAD1 DGAT2 S100A4 ISL1 WNT3 MPEG1 TYROBP CDH6 TGM2 CRIM1 FBXL16 KIF3C RGS12 HSP90AB1 PNP S100B CA12 ARHGAP15 SPAG9 TRAPPC5 CRMP1 LUC7L3 CYFIP2 ACAD8 SCCPDH GLDC ELAVL2 KHDRBS3 ATP1B2 TRPV2 ZFP36L1 GCAT CD207 BBOX1 PCCB DLK2 COL3A1 FOXRED2 MAP2K6 NIBAN2 MEIS1 PLPPR4 POSTN LAMA5 NR2C2AP SOX10 EHD4 GFRA2 SMIM14 SLC7A4 HOXC4 NAV1 SLC10A4 JCHAIN KCNAB3 HS3ST2 CBS MAP3K5 CFAP70 ACSBG1 DPP8 PCDH9 WWC2 CISH ZMYM1 GSDME PCP4 ACOT11 COQ8A ADCK1 GLRX5 COA5 ARRDC4 NME6 THBS2 RIMS4 CHST13 GABRD MPZL2 MMS19 PANX2 HIVEP3 TSPYL2 CA11 PDZRN3 ATP7A HTATSF1 GCLC RNF144B RET SIL1 SUMF1 INSIG1 EMP3 FLT1 SGK1 VSNL1 CYP1A2 GGT5 SLC17A7 CKMT2 ALDH1L1 AP1S2 SLC10A3 TPP1 ZNF770 GPX3 CMSS1 PTPRT EXT1 DOCK11 FAT2 ZNF536 PTK2B ABCA1 CPNE2 PHACTR3 BMP7 TPBG BAG2 CD164L2 DHCR7 LRRC28 IGFBP6 ITGB4 GREM1 EHD3 MAPK3 GABRA3 HLA-DRA TMEM163 ACSS2 EPHX1 TNFRSF19 LMTK2 DNAH17 SLC25A11 BAZ2B RCN3 FADS3 ZNF518B HSBP1 RASEF HAS3 TBC1D8 PPP2R1A P4HA1 FOXA3 CAMKK2 B3GALNT1 STX1A EDARADD CDC42EP3 ANKEF1 GOT2 CCDC85A DDT SDC2 GNS FOXP1 CPT2 SPTLC3 ENO3 SLC45A4 MATN2 ME2 SLC6A4 DHRS11 HLA-DPA1 DUSP22 LYPD6 RDX SULF2 NDP TM7SF2 GNB5 TLCD1 CUX2 PON3 DRAM1 FOCAD TCHP LMO3 ADIPOR2 PPCDC SLC25A42 LGALS8 GATM MAGED1 TMEM59L THY1 HOXB6 FTO XIAP QPRT POLR3GL TNFRSF17 ANKMY2 SELENBP1 PDLIM2 LPXN TRIM55 PFN2 ANAPC5 SMYD2 MOS ITGAM SCGN HIPK2 ATF6 CHCHD10 FBLN1 UPB1 MYOC HLA-DQA1 MST1R EPB41L5 YIF1B PLOD2 PIANP CYP27A1 FOSL2 EVA1B CD14 MLLT11 ETV4 FNDC5 CSTB NOCT NR2E1 MAST4 SLC16A9 PAK6 IGF2BP1 APMAP LIPG KLHL3 MYOF FRYL H2AJ HBEGF ITGB2 MN1 PNMA8A MAPK8IP2 PPP1R14A TAGLN3 SLC46A3 SPTBN4 MSC RPL3 CHRNB1 ALCAM KIF19 SIDT2 GDA CADM2 SEMA4B NTM DCST1 MT1E ABCC1 CNDP2 FABP4 HTR7 SST NBEAL2 CCDC14 MTOR SACK1H MRPL57 TLE2 TSHZ1 CD2BP2 RAB26 PPP2R1B MAP3K9 SLC38A1 COL6A3 FIGN ELOVL3 IRS1 AACS SLCO2B1 TSHZ2 MYOM2 MOB3B CYP7A1 NCAM2 WSB2 PRKAR2B DEGS2 RYR2 HLA-DMA UCP2 NTF3 PGM1 SOS1 SLC25A34 LRRC15 FAM234B NRGN PDZK1IP1 ARL4A DES RDH5 LZTS1 CXCL8 PDHA1 FMO3 TF TTC39B SQLE RGN EBP MAP3K6 PEX16 TPM2 PHLDA2 ISG20 PXMP4 NPTN CHST2 SCNN1G TGFBI TMEM219 STMN4 NECTIN2 G6PD ZBTB18 TMEM74B ANO10 GABBR2 CDK20 ACTL6A CLDN8 NPM3 HCCS RAB2B LYVE1 SLC12A3 MORN5 SLC45A2 PIWIL2 SYT1 ACACA PRKCG INTS6L SDSL SLC25A5 DENND2B ZEB2 PADI4 GBP1 DOK1 RGS18 FRZB NOP10 PIGC FGF12 MPZL1 IL18 PITPNC1 STK31 MRPS25 CA14 PRELP FAM131A MYOZ1 IGSF9 COL27A1 SERPINB2 MEA1 ENTPD2 PKP2 GLB1 SMOC2 CYGB TMEM125 FERMT3 SHISA2 SGPL1 SH3GLB1 OLFM2 MBOAT1 GPC6 ARSA ALOX5AP CNN1 KCNJ8 SYT17 RNF6 ZCCHC24 CFD PHF7 PDK4 ERCC1 SYNC SLC25A12 AGTPBP1 CCR1 ELAVL1 FA2H ACOT7 RASSF2 DGKB FABP5 TIMM17A TIMP1 P4HA2 KLHDC8B LARGE2 PTPRR ATP2B2 EPHX2 TUFT1 RAI1 C1QA VCAM1 EFEMP1 ORMDL1 SLC6A8 ELOVL4 GFAP SLC67A1 SOX15 TBX20 LDHD PLA1A HSD3B1 TNNT2 TRPV1 LMX1A CFAP91 PDXK PCDH12 HSD17B13 MLEC CKB LGMN TRIM39 RMDN3 ELOVL5 DCBLD2 COL5A2 MVD FST NDUFAF3 CORO1B SLC6A17 PCDHA3 LSAMP IDS HSD17B10 CARHSP1 GGT1 MUSK HADH DDN PM20D1 PRRG1 MAP2 ARMCX1 SLC41A3 STAMBPL1 SNTB1 IVD MC5R ASNS PGF DHRS9 MLLT10 CYRIA C1S MMD LAMTOR1 PRKAG3 MFAP3L ABCB1 DBNDD1 ACER3 NEU3 SLC22A17 APOE LAMB1 APH1B DAAM2 DAB2 CTSE C1QC SLC25A25 CDHR1 CFAP97 PCMT1 DUS1L KPNA2 SLC47A1 C1QB PMP22 PDE1B ADAMTS5 MESD S100A3 ALDH1A1 PCDH7 RHOBTB3 TMT1B PCBD1 RHOB POLR1C TXNDC5 CSAD CRTAP ITGB1 LIG1 PHB1 WNT4 CALML4 ALOX5 SLCO3A1 STX11 SYPL2 KCNMB1 SPIRE2 COL1A1 HIBCH B3GALT1 LIMCH1 L1CAM RTL8C ACE2 EFCAB7 C1QTNF1 BHLHE40 ST3GAL5 GTPBP2 DPYSL3 IMPA2 NGF ASPA PRR5L DRAM2 TAFA5 KCTD15 LEAP2 SPATS2 ACTA1 SOD2 CADM3 NXPE2 SLC27A2 CAV1 C3 AHSP FBN2 PPT2 PRKCB EPHX3 RNF187 CAMK1D FBXL6 NNT PPP1R11 SGPP2 GPC2 DOCK2 C1QTNF5 COL4A2 HEYL MAPK9 GRIA1 ELMO1 NDUFAF7 RXRG LRRC18 REM1 HABP4 RCCD1 DAD1 GAS2L2 TMEM100 RPP25 DUSP5 E2F2 PAPLN GCHFR PCYOX1 PLXNB1 SRPK2 MYL4 SLC9A1 FGF13 PSTPIP2 RHCG BDH1 GALNT16 RMND5B VAV3 HSPA2 OSER1 SLC31A2 BDNF DNAJB1 PRKG2 ATP6V0A4 SLC7A3 MYOT ALDH1A2 TRIP12 SPART CMTM8 GRIA2 TMEM164 CDK14 OGT HLA-DRB5 COPS5 IL20RB NEXN VLDLR ARG2 HSPBAP1 PTPRZ1 KL ATP5F1B PGRMC1 GPR137B CXCL14 PEX11A CDKN1A SMOX UNC5B ATXN1 DCP2 CNPY4 SLC25A3 COX7B JAKMIP3 MTM1 SLC2A5 TMOD1 GDE1 MLANA IGFBP4 PTHLH FAR2 CTSV GIT1 INHA VEGFC RALB TMEM98 SULT4A1 RBM3 IRF8 MTAP OLFML3 FSTL1 MYBPH AMACR TMEM97 CALM1 ICA1 REPS2 DHCR24 CEP63 ELL2 PIGL SMOC1 PGBD5 C1QTNF2 GNG2 COL7A1 SLC11A2 TUFM APOD C1R SSH3 STRADB PPM1H PYCR2 AGPAT3 TRPT1 TRPC1 SLC25A30 CRP GDPD5 HSPA12A RND1 ENO2 TNNI2 PLLP FTSJ1 RAB32 RBM38 ISCA1 FCGRT FDFT1 SLC4A11 COLQ ZNF395 EDNRB ANGPTL2 DLX5 PTCHD1 XPNPEP2 FBLN5 CAVIN3 MAL TLCD4 GPRC5D IGDCC3 COQ5 LHCGR ANGPT1 SMAD2 PLA2G12A ACSL5 PLEK TRMT61A LGI3 SGCA HOXC8 KCNJ2 SHB FANCD2 APP CLIC4 TLR3 HTR2A CCDC167 IL1B PAK1 KCNJ9 MYO10 GPRC5B CPS1 PIPOX KLK6 JPH1 BCAN RRAGD NT5C2 GNG12 ME1 GAD1 KIF6 LLGL2 ERBB3 PTDSS1 MKRN1 AGBL5 NEDD1 GEM PARP2 FBP1 ETV6 CXCL12 POMGNT1 LSM4 ZCCHC18 STC2 SCN2B WDR31 LGALS1 PMEPA1 MAP4K2 CALB1 PPIF PHF21A JOSD2 CORIN CDH5 CROT BCKDHB TRHDE PRRX1 CCNF GABRB3 ANXA3 RASGRF1 MOCOS SPON1 SLC9A9 EMILIN3 CCDC146 LIF CTSZ CTHRC1 MYOM3 FLT4 CLSTN3 FOSB JAM2 CHCHD5 KCNK2 MORN2 PGAM2 ANKRD13A CEP350 NPAS2 PARP3 MDH1 FCN1 ANXA4 VPS13C F13A1 FBP2 STMN2 ITPR3 SYT9 CDKL2 MTR ARHGEF37 HLA-DQB1 CDK5R1 RDH11 DESI1 NGEF SDF2L1 CERCAM EXTL1 DDX19B UPF2 ADSS1 SC5D FAH STS PRDX6 COL5A1 ENC1 OTUB2 CCKBR FNDC4 ABCC4 P3H2 CA9 RWDD2A PPIC FAIM2 ABCA4 ABHD14A NPR2 RHOG B4GALNT4 STK32B DLL1 CD79B TNFRSF21 HMGCL SPOCK1 TBX4 LPL ECEL1 SEC14L4 ETV1 CPEB1 SORT1 CLYBL PIAS2 NOD2 C1QTNF3 SEMA6A COL1A2 ANKRD35 ACADM COL16A1 ACSS1 LAMB3 CDA OSTF1 CLMP LSS DNAJC15 BOC GADD45A FBXO31 FDPS MR1 HLA-DMB LCAT NEK11 ATG4A SERPINH1 LDLRAD3 CYP4X1 PCF11 NUFIP1 PPM1E MAMDC2 RGMA CRYM LAPTM5 POPDC2 EHD1 VASN RELL1 HCLS1 OLFML2B NSDHL ABHD5 MBNL2 LEF1 TSKU HARS2 DNAH8 ANKRD39 MRPL11 SLC25A35 HSD17B7 C4A MSMO1 CYTL1 RAB31 CSRP1 NETO2 RABAC1 TSPAN31 LTBP1 SAA1 NSUN7 ACTR5 CCL21 SREBF1 PTPN3 PLAU KCNAB1 NRXN1 KDR EGF NDUFV2 ST6GALNAC4 SPATA17 MPST FUT9 PJVK WDR91 ALAS1 TCN2 NPY HOXC6 GDPD2 COL14A1 GGNBP2 LRP4 PCK2 LYZ PRKAA2 TLR1 TENT5C ELOVL6 ADCK5 NRROS CRYBA1 NRP1 OLFML1 SEC61A1 SEMA3B TST HPN PLXNA3 SNTA1 LHX5 FXYD6 TBXAS1 GAD2 KLHDC3 TENT5B QTRT1 DLEC1 TRAF6 OLFM1 GPD1 HLF PDLIM3 HILPDA MTSS1 ESRP2 FAM114A1 COQ9 SLC7A1 LPIN1 PRUNE2 PRCP SMPD1 BTBD6 ST6GALNAC6 TPPP ZSWIM5 INO80D LRP3 VIM SNX12 CALY SNTG1 UBL7 DNM3 SFTPC NDC80 PAFAH2 RELN NMNAT2 DDB2 ZHX2 THBS3 DMD PLEK2 GSTA1 SLC35G1 TPRG1 F5 DPT C5 NCAPG COL11A1 ATP6V1G2 RNLS RAMP1 ENTREP1 STEAP2 SERPINF1 IER3 SCLY SNN MRPL37 ALDOB RRM2 NIT2 SLC25A18 SSRP1

Column: 12915_2018_546_MOESM2_ESM.xlsx-S13-S13_Gene_description_of_sex-related_DEGs_in_NMR-N-FvsM
Genes (22): MPHOSPH10 DIPK2B TRAPPC2 SIRPA RAB9A ZRSR2 KDM6A PDZD11 OFD1 GUCY2C KIF4A PSMB1 NR4A2 PNPLA4 GPR143 CLEC4A DNAJC8 EIF2S3 TCEANC KLF15 SCML2 TNFAIP3

Column: 12915_2018_546_MOESM2_ESM.xlsx-S23-Unnamed_1
Genes (64): NDUFAB1 UQCRC1 NDUFB10 NDUFB9 NDUFA13 ATP5PF NDUFS3 NDUFS5 COX4I1 ATP5MC1 UQCRB NDUFB6 NDUFV3 COX7C NDUFB8 COX6C NDUFB2 SDHD SDHA ATP5MG CYC1 NDUFB3 NDUFS8 COX5A NDUFC2 NDUFC1 NDUFS1 COX6B1 NDUFS7 NDUFA7 SDHB NDUFS4 ATP5PD NDUFA12 ATP5MF SDHC ATP5F1B NDUFV1 COX8A NDUFA2 NDUFB7 COX5B UQCR10 NDUFA8 ATP5PO ATP5F1C UQCRFS1 UQCRC2 NDUFA5 COX7B NDUFA10 NDUFA9 ATP5MC3 NDUFB4 NDUFS2 NDUFA3 COX6A2 NDUFB5 ATP5PB ATP5F1D COX7A1 UQCR11 ATP5MC2 NDUFB11

Column: 12915_2018_546_MOESM2_ESM.xlsx-S24-Unnamed_1
Genes (8): SOD1 PRDX5 CAT PRDX1 PRDX3 GPX1 SOD2 PRDX2

Column: 12915_2018_546_MOESM2_ESM.xlsx-S26-S26_Shared_status-related_DEGs_between_NMR_and_GP
Genes (12): HNRNPH2 NKG7 DFFA CAPN11 TOM1 FGFR2 KCNK2 PIR ABTB3 B4GALNT1 AHCYL2 SLC24A5
